Paper: PMC7713066
Source: Rummagene, which extracts columns of genes from supplementary tables. Genes are given as human symbols even where the study used another organism, and not in the table's order.

Column: 41598_2020_Article_78106.nxml--Unnamed_0
Genes (6): TJP3 CLDN2 TJP1 SLC34A2 VDR TRPC1
